Source: Rummagene, which extracts columns of genes from supplementary tables. Genes are given as human symbols even where the study used another organism, and not in the table's order.

Genes (7): P2RX1 P2RX2 P2RX3 P2RX4 P2RX5 P2RX6 P2RX7
Column: 11302_2018_Article_9618.nxml--Receptor
Caption: Analysis of mRNA transcripts revealed expression of P2X1, P2X**4**  The mRNA expression profile of P2X and P2Y receptors in primary human adipose-derived mesenchymal stromal cells. Genes with CT values of ≤ 35 were considered present and the average CT values shown were calculated from CT values below this threshold only. Cases of donor variation are indicated by a b c. Data was collected for six independent donors and shown as mean ± SEMP2X1P2X2P2X3P2X4P2X5P2X6P2X7P2Y1P2Y2P2Y4P2Y6P2Y11P2Y12P2Y13P2Y14

Paper: PMC6298923
